Paper: PMC8060918
Gene lists read by software from the paper's tables and supplementary files (Rummagene). Names were converted to human gene symbols, whatever the organism studied; row order is not kept.

Column: v1.xml-Table_3-Gene
Genes (12): ATOX1, ATP8A2, ATP9B, COA1, DSCAML1, FARP1, ISG20, ISLR2, NMBR, SLC25A28, SPECC1, UBE2E1
